Gene lists read by software from the paper's tables and supplementary files (Rummagene). Names were converted to human gene symbols, whatever the organism studied; row order is not kept.

Genes (6): CPOX ENG GUSB KCNH2 MEF2A MYH9
Column: APC-16-266.nxml-Table_1-Category

Genes (5): CEP290 GATA3 MEF2A MYH9 PER1
Column: APC-16-266.nxml-Table_2-Gene

Genes (8): CEP290 CPOX ENG GATA3 GUSB MEF2A MYH9 PER1
Column: APC-16-266.nxml-Table_3-Gene

Paper: PMC10856610
